Source: Rummagene, which extracts columns of genes from supplementary tables. Genes are given as human symbols even where the study used another organism, and not in the table's order.

Genes (109): NR3C1 LTK RUFY3 GNG7 TCF7 KCNA3 CD274 BCL11B OXCT1 CAST NECTIN2 CEBPG PHLPP1 INKA1 TGM5 LOX NYNRIN CAMK4 PPFIBP1 RGS10 S1PR1 SLC24A3 ATF7IP2 FOXC1 H2BC18 H2BC9 GRAP2 RETREG1 MERTK SP140L CD70 TMEM182 RGCC H1-3 C9orf78 ARL4C H4C5 PDZD2 GATA2 PTGS1 SPNS2 SLC39A3 H2AC14 MCUB LINGO2 H2AC8 ATM BTG3 MSN TMEM243 ABCA2 NPAS3 PTP4A2 MS4A4E CD5 TSPAN32 FBXO32 H2AC15 IGF2R MYCN SLFN11 TSPYL2 ANP32E STK17B NOG DNMT3B H1-5 CD2AP CCL1 ERAP1 PPA1 EZR HDAC9 ANGPT1 HERPUD1 PCGF5 YBX3 UBE2F CD33 C1QTNF4 SHANK3 RAB32 SUCLG2 PTPRB TOP1MT KYNU MBNL3 PCYOX1L ERBB4 TIE1 RELL1 PITPNC1 QKI H4C4 HMGB2 CXCR4 ZNF101 HRH4 PIR SLC29A3 SUOX C2CD2 H2BC5 NUDT4 TNNI3K PPIP5K1 SEPTIN9 GOLGA8M H1-4
Column: 41375_2022_1671_MOESM2_ESM.xlsx-Table_11-Unnamed_6
Caption: The investigated T-ALL cohort (=**1**)  Supplementary Tables (final)

Genes (94): PLEKHA6 PBK PTPRF XK GALNT14 HBA1 PACSIN3 TRIM15 REG4 ATP2B3 FBLN2 JAG2 ASAP2 SEC14L3 GRK5 MAMDC2 ZNF541 F2RL3 JPH1 FGF7 NANP NINL PDE6A NCAM1 RGPD3 NDRG2 CAMSAP3 KCNN1 RNF208 CHST1 CHRDL1 ALKAL2 DLX1 CD274 DIPK1B DLK1 HDC PRX NUDT14 RGCC CAMK4 CHST2 CBS OPRM1 ITPKA RGS9 RUBCNL KCNQ2 VIPR2 ANO2 SLC6A20 COPZ2 CDR2L PDGFRB PTGER3 FAT1 PCDHGB7 EFNB3 SH3TC2 DNAH8 COX6B2 CLIC5 CEP170B AOX1 PKIB PTGS1 NOVA1 CKB SAMD11 KISS1 CPB1 C4BPB JPH4 MFAP2 CLEC11A ENPEP TGM5 NXN GAS2L3 DPYSL3 UBXN10 MTFP1 CA9 PAX8 DIRAS1 HEPH SLC16A11 WHRN SUCLG2 SNED1 CDC42BPA C1orf54 AADAT MPL
Column: 41375_2022_1671_MOESM2_ESM.xlsx-Table_12-Supplemetary_Table_12_List_of_111_Differentially_Expressed_Genes_in_6_cth_versus_19_cth-_detected_by_RNAseq_analysis
Caption: The investigated T-ALL cohort (=**1**)  Supplementary Tables (final)

Genes (59): SLC24A3 CD70 PDZD2 PIR PI4K2A VPS8 C9orf78 KDM7A H2AC8 CCL1 LOX DGKD SQLE TENT5C PELI1 RELL1 RGS10 ZDHHC23 TMEM182 QKI GNA13 STK17B SNX9 FAXDC2 HBP1 TGM5 ANK1 OSBP2 EPB42 CXCR4 FAIM TSPYL2 MS4A4E ING3 SELENBP1 SLC29A3 CAST NR3C1 ALAS2 PCGF5 FBXO32 CA1 HBD CETN3 RHAG ZC3HAV1 H1-4 NUDT4 CYP2E1 MXI1 MYCN SLC25A37 GYPA RGCC XK CSGALNACT2 SLC4A1 ANKRD12 UBE2B
Column: 41375_2022_1671_MOESM2_ESM.xlsx-Table_13-Unnamed_6
Caption: The investigated T-ALL cohort (=**1**)  Supplementary Tables (final)

Genes (30): ZRSR2 HRAS WT1 TP53 CEBPA TET2 FLT3 CALR EZH2 IDH2 NRAS SETBP1 KRAS PTPN11 MPL DNMT3A CSF3R RUNX1 IDH1 JAK2 BRAF ABL1 CBL KIT SF3B1 NPM1 ASXL1 SRSF2 U2AF1 ETV6
Column: 41375_2022_1671_MOESM2_ESM.xlsx-Table_14-Unnamed_1
Caption: The investigated T-ALL cohort (=**1**)  Supplementary Tables (final)

Genes (26): XRCC2 RAD51D BRIP1 MSH2 MUTYH BARD1 ATM MSH6 TP53 MRE11 NBN ABRAXAS1 STK11 RAD50 MLH1 EPCAM PIK3CA APC PTEN BRCA2 CDH1 RAD51C PMS2 BRCA1 PALB2 CHEK2
Column: 41375_2022_1671_MOESM2_ESM.xlsx-Table_16-Supplementary_Table_16_Next_Generation_Sequencing_on_12_cth_and_10_cth-_T-ALL_Hereditary_Cancer_Solution_Sophia_Genetics
Caption: The investigated T-ALL cohort (=**1**)  Supplementary Tables (final)

Genes (189): POLH BRIP1 FANCA RPL22 WRN CCND1 RELN SOS1 LIG4 PINX1 ZEB2 RAD23A POT1 BRCA2 EP300 RTEL1 MSH3 UBE2T ATR GAR1 APC NLRP1 FANCG NF2 RAD52 POLD2 KDM6A NT5C2 GOLM1 ATRX DDB2 CDK7 ERCC4 EBF3 RPA3 MUTYH RAD51 RAD23B CBL PTCH1 RPL10 CEBPA SMC1A XRCC3 RAD51B BRAF IL2RB MSH2 PIK3CD FBXW7 RFWD3 SLX4 CUL4A LMO1 RAD51C KRAS MSH5 XRCC1 LMO2 SETD2 FANCF FANCC CDH1 FANCB PARP1 CDK4 CCND3 NOP10 XPA BRCA1 GSTM1 DOT1L PIK3R1 DNMT3B TSPYL2 SUFU CRLF2 GATA2 LEF1 BAP1 PIK3CA AKT1 MYCN POLD3 DNM2 FLT3 MRE11 SMAD4 ERCC6L2 MED12 SFR1 TYK2 MIB2 FANCM CDKN1B PALB2 CHEK1 RPL5 SPI1 FAT3 FANCL BCL11B BARD1 GLI3 TERF2IP FANCI WRAP53 USP7 FANCD2 RAD54B POLL KMT2D JAK1 SAMD9L LIG1 USP9X RAD9A CDKN2A CDK2 FANCE LIG3 DNAJC21 MDC1 SMO ANKRD26 TP53 ERCC2 NRAS TOPBP1 CREBBP MPO XRCC6 MSH6 SH2B3 FAT1 RAD21 HLTF RAD17 ZCCHC8 PAX5 PML MYB IKZF1 XPC MECOM CTCF XRCC5 MLH3 NBN SMARCA4 GLI1 GLI2 PTPN11 XRCC4 SAMD9 KMT2A NF1 TAL1 RB1 ACD IL7R NSD3 USB1 EPCAM DICER1 POLE KMT2C GNAS POLR2B PMS2 XRCC2 RAD51D MAD2L2 DDX41 SPIDR CNOT3 SRP72 NSD1 STK11 NHEJ1 JAK3 PRKDC PTEN MBD4 RAD18 ERCC5 MLH1 POLD4 RAD50
Column: 41375_2022_1671_MOESM2_ESM.xlsx-Table_17-Supplementary_Table_17_List_of_the_235_candidate_genes_investigated_for_non-silent_variants_by_RNAseq_and_Whole_Genome_Sequencing
Caption: The investigated T-ALL cohort (=**1**)  Supplementary Tables (final)

Genes (26): JAK3 ERCC6L2 IL7R MYCN PHF6 JAK1 EZH2 POLH AKT1 FANCI TYK2 NOTCH1 DNM2 XPC RFWD3 FBXW7 ERCC4 CREBBP BRCA1 RUNX1 FANCM FAT3 POLE MSH3 KDM6A ETV6
Column: 41375_2022_1671_MOESM2_ESM.xlsx-Table_18-Unnamed_4
Caption: The investigated T-ALL cohort (=**1**)  Supplementary Tables (final)

Paper: PMC9613476
